Paper: PMC12535758
Source: Rummagene, which extracts columns of genes from supplementary tables. Genes are given as human symbols even where the study used another organism, and not in the table's order.

Column: FSB2-39-e71120.nxml-TABLE_1-Down_regulated_genes
Genes (8): ITGA3, MMP15, ADAMTS13, COL8A1, THBS1, COL7A1, CLEC3B, HAS1

Column: FSB2-39-e71120.nxml-TABLE_1-Unnamed_4
Genes (9): COL12A1, COL1A1, SPARC, MMP9, COL16A1, LAMA2, CTNND1, ITGA1, ITGB1

Column: FSB2-39-e71120.nxml-TABLE_2-Down_regulated_genes
Genes (9): THBS1, ITGB3, ANOS1, NCAM1, LAMA1, SELE, TIMP3, ITGA6, ADAMTS13

Column: FSB2-39-e71120.nxml-TABLE_2-Unnamed_4
Genes (12): MMP10, PECAM1, MMP3, MMP2, TGFBI, MMP8, ITGAL, COL16A1, ITGAM, CDH1, LAMA2, HAS1

Column: FSB2-39-e71120.nxml-TABLE_3-Down_regulated_genes
Genes (7): INSR, PPP2R2B, CPT1C, LIPE, SLC2A4, ACACB, PFKFB2

Column: FSB2-39-e71120.nxml-TABLE_3-Unnamed_4
Genes (7): RPS6KB2, PRKACB, AKT2, GYS1, CAB39, PRKAG2, RPTOR

Column: FSB2-39-e71120.nxml-TABLE_4-Unnamed_4
Genes (12): AKT2, PRKACB, EEF2K, RPTOR, AK2, CAMKK1, RPS6KB2, CHRNB1, PPP2CA, PPARGC1B, PRKAG2, PTPA
